Paper: PMC12974410
Source: Rummagene, which extracts columns of genes from supplementary tables. Genes are given as human symbols even where the study used another organism, and not in the table's order.

Column: pnas.2529289123.sd01.xlsx-Sheet1-id
Genes (98): EFNA3, ZC3HAV1, SNX14, SPMAP2L, DDX43, ACTL10, HOXA4, MRPL34, ADORA2A, ADCY6, ANKMY2, CHAT, BMPR1B, POU3F1, MUC16, KCNJ9, IZUMO2, MROH2B, CD28, JUND, ART4, AXL, ARHGAP21, CDK16, MLPH, CXCL13, EVA1C, BICDL1, CLINT1, RRP36, LZTS1, FN3KRP, RBMS2, DNASE1L2, CCDC177, AKAP8, CYSTM1, GPA33, PDIA5, ESR2, POU2F3, AUTS2, FADS2, STAB1, SLC30A4, TTC39C, EFNB1, ZNF613, CHPT1, MUC17, SNX13, UBL7, ZNF267, BEST1, OGFOD1, USP15, C4BPA, EGLN1, DPM2, PDPN, ZNF202, ADAMTS19, PLPP4, HMMR, ZNF430, DCXR, KRTAP7-1, ABCB4, PLXNA4, IFI44L, RHOBTB2, CSMD3, ARHGEF10L, ANKRD50, BZW1, POGLUT1, KIAA0825, SKAP1, GJA1, ANKRD7, ARSI, PDE9A, PAMR1, PDE2A, FAHD1, CCDC69, CIMIP2A, YBX1, C14orf39, NOTCH1, DTWD1, LPAR3, EIF4H, STAB2, RAB9A, DLG1, COX14, IVNS1ABP

Column: pnas.2529289123.sd03.xlsx-Sheet_1-sgNC_cell
Genes (482): MED27, MARVELD2, PHETA1, ZFYVE1, IRS4, DTNA, EPS15L1, HAUS3, HROB, MYO6, HSPE1, PPP2R5E, SPTAN1, OCRL, VPS33A, NFX1, KPNB1, COMMD8, HDLBP, SYMPK, KCTD10, CNOT4, SYAP1, WRNIP1, PTCD3, SMAP2, GPATCH4, HNRNPF, SNRPD2, VPS37A, ZNF703, YTHDF2, NCK1, RPA1, NUDC, TNRC6C, TRIM65, PEX14, TTC4, CRTC3, ANK3, PLAA, ALYREF, APC, SF3B3, SYNRG, NUDT21, ANGEL2, PPP6C, TCF20, ANKRD17, AP2B1, IGBP1, MTMR2, TDP2, CPSF7, ASCC1, TARDBP, UBAP2L, CCDC102A, PSMD1, ABHD14B, RGPD8, NUP62, RAVER1, EIF4G2, SEC16A, DEF6, CNOT1, TRIM21, RAVER2, USP54, ALKBH3, ANAPC5, DCLRE1A, PRRC2A, ZNF148, SPICE1, UBAC1, NUP54, RFX5, ANKRD52, AKR7L, CD151, ALS2, BUB1, PITX1, CSDE1, NUP43, ARNT, TAF15, GGA2, RBM22, MATR3, SQSTM1, RNF126, WDR70, ZCCHC2, MECOM, CRCP, CCDC93, RANBP2, ZC2HC1A, HELZ, AMOT, TSTD2, KNL1, MON1B, PIAS1, RBM20, SPAG7, EIF3H, TJP1, CUEDC2, CEP55, SRC, CAMK4, CCT8, SNRPB, LZTS2, USP5, PPP2R3A, LAMP2, RNF121, PCYT1A, KCTD7, POLR3F, STAU1, ZCCHC24, ZNF629, PHAX, OBI1, ITSN2, BRCC3, BCOR, CCDC77, RBM14, U2SURP, NUP214, DEPDC7, ZNF419, FBRS, ITGB1, ARFGAP1, TMPO, SNX9, PSMC1, ZSCAN29, JPT1, MZT2A, SF3B5, TMED3, OARD1, SLC4A7, XRN1, DOCK7, EIF4E2, GTF2A2, CHERP, CDKN2AIP, MBNL1, PCGF1, ENY2, SEC24B, LYPLA1, CAV1, ERCC1, GTF2I, AGFG1, ZNF24, MED4, NDUFA8, MORC4, INTS13, PSMC5, TBC1D24, PPP1R2, ENSA, GCC2, PNPLA8, COX7A2, CYP2J2, SAFB, CDK13, GOPC, ZNF609, FAM222B, PDPK1, CDK2AP1, CNOT8, TCHP, PSME3IP1, TAB1, ZNF318, HGS, PJA1, DSC2, PRRC2B, NMT2, CCAR2, PSMB1, SLAIN1, RAD51C, CNN2, SNX3, GTSE1, GNAQ, MCM10, DIAPH3, BBS1, BLOC1S2, PTBP1, KIAA0232, ASCC3, ARK2N, PRMT2IP, STK3, SCFD2, ZC3HAV1, EIF3E, SPDL1, SIL1, FHL1, PFN1, SNCB, DYNC2I2, BAG3, PACSIN2, HEBP1, CNOT9, TIAM2, FKBP15, PUM1, POP4, SAV1, MRPS31, AAGAB, YTHDF3, RNF41, PSMC3, MPV17, RANGAP1, RBM23, AKAP8, XAB2, ILRUN, SLC9A6, ARFIP2, ZFP91, RNF113A, CTNND1, CEP170, RBM10, GPRASP2, SLF2, HAUS4, SLC39A9, SF1, SART3, MAP1B, ELP4, TSG101, TTF2, FAM168A, SIPA1, EXOSC8, SERBP1, JMJD1C, TP53BP2, NUMBL, NFIX, TRIM25, FERMT1, KLF10, CIB1, JPT2, RBMS1, PAK2, ATP5MK, ATXN2, DZIP3, PRRC2C, FLNA, CCNA2, APBB1, DVL2, CACYBP, PRCC, KIF21B, HELLS, LRRC49, IMP3, CFDP1, PDLIM5, ZNF324B, MED8, NUP153, MASTL, HAUS6, SNW1, AUNIP, EFHD2, JMJD4, EIF3C, HNRNPUL1, MUC19, ATG4C, AP4E1, CLINT1, PICALM, ZNF503, MTMR12, SNX5, N4BP1, TRIM37, FERMT2, CMTR1, NUDCD2, MAPKAP1, LIMD2, FUBP3, PPHLN1, CEP68, RPAP3, NUP133, MAPRE1, STOML1, TMEM97, PCNP, TAB3, UBAP2, SDHC, SNF8, INTS10, CD163, PRPF3, C9orf85, PPP6R1, ATXN10, PSMC2, PDLIM7, DLG1, PEX5, EIF4H, TTC1, GSPT2, TACC2, CCDC8, SMAP1, TAF4B, IP6K1, DOK1, SCNM1, HAUS8, FAM120C, MED23, FAM50A, NSRP1, SPTBN1, NUP88, SLC39A6, CDC123, STEEP1, PLEKHG2, TAGLN2, NCOR2, BIRC6, TES, NEIL3, ATN1, DNAJC13, GSPT1, SLC17A5, ENAH, ZFYVE16, RUFY1, ZNF281, PSMD2, LIMD1, DDT, PPP6R3, TRIP6, NDFIP1, DNAJC12, GIGYF2, ZWINT, PIK3C2A, IFT70A, GTF2A1, TLN1, FASN, ZMAT2, SHTN1, EDC3, PABPC1, UPF1, HAUS7, IK, HNRNPK, DDX46, PTCD1, CNNM3, SASS6, TTK, CEP85, PDCD4, RHEB, LATS1, KBTBD2, ESS2, PMF1, RBM27, CCNT1, NIP7, MAGED1, ABRAXAS2, RAB3GAP2, ZYX, HSPH1, MRE11, TBK1, CDK5RAP3, FUS, HUNK, HNRNPA1, TXLNG, ANKHD1, LYPLA2, BAIAP2, OIP5, SCAMP1, CORO7, PAN2, YTHDF1, GATAD2B, CTTN, CPSF6, SSBP1, CNOT11, EIF4B, CCDC138, PPID, ZNF746, SPART, CNN3, PLRG1, PIGQ, DYNLL2, VCPIP1, NDE1, RPRD2, FRA10AC1, MAML1, RAB11FIP2, SPAG9, EPS15, KHDC4, DDX3X, ORC3, ADNP, EIF4G1, NEK9, AHCYL1, INTS14, PDLIM1, DDX42, ATXN2L, GGA1, GSE1, NDUFA13, TLK2, SPECC1, SNCA, HMGA1, SMG7, SF3B1, VBP1, ENTR1, SEC23B, CUL4B, PLEKHF1, MTFR2

Column: pnas.2529289123.sd03.xlsx-Sheet_1-sgEIF4H_cell
Genes (689): INTS14, RBMS1, NUDT21, TMPO, ECD, NCOR2, PRPF8, RAD23B, ABRAXAS2, TBL1XR1, PQBP1, SLAIN1, AHNAK, FERMT2, IK, SF3B2, PLAA, ZEB2, PSMC2, RBM22, RNASEH2C, CKAP5, SPECC1L, SDHC, ZNF703, TLN1, TUFT1, ASF1B, MRE11, STIP1, SLF2, TMEM184B, SESTD1, TTK, ANO10, SLC4A7, RUFY1, NDUFA8, MED8, PDLIM7, CNOT4, DSG2, OCRL, ESS2, CCDC77, STXBP4, CDK13, OBI1, HELLS, CC2D1A, SLC25A42, TTC1, HAUS6, CEP43, SLC33A2, SNX1, STAMBP, CAB39, SPTAN1, RAB3GAP2, EIF5, SNW1, CTTNBP2NL, INPP5F, PIK3C2B, GEMIN4, ZNF24, MCM10, THRAP3, YTHDF3, SLU7, SNCB, MZT2A, MINK1, HDAC2, PRRC1, RHEB, SYMPK, PARG, TRIM37, METTL2A, PMF1, CNN2, KBTBD2, TSC1, FAM193B, ZYX, GPATCH1, ZC3HAV1, MRPS31, PPP4R3A, TIMP3, GRIP1, MAPRE1, CEP350, ZNF638, CCT8, HNRNPA1, CCDC43, IFT46, CNOT10, GATA6, ARL15, AHCYL1, RAVER2, EIF2B2, DENND3, ANAPC5, ADAR, SNX9, RC3H1, VPS33B, BUB1, SORBS1, DSC2, NAA30, DNAJC7, AFF3, SH3D19, ATXN2, FAM114A2, NUMB, BCL11A, AMOT, ARL6IP1, RAB3GAP1, NCOR1, SNF8, FUS, ANKRD52, RTRAF, DOCK7, NUP58, KIF21B, N4BP1, CCDC88A, HNRNPF, XRN1, NSRP1, APBB2, TXLNG, LTBP4, PLK1, FAM222B, ANKHD1, GPAA1, DHX36, GPN1, EZR, HNRNPK, ARNT, HROB, RCN1, MED23, VPS37A, CNN3, EIF4G1, PPP2R5D, AMBP, SNRPB, U2SURP, STAT3, PSMC5, RAD51C, SLC43A1, SERBP1, ENY2, INTS15, SAV1, BIRC6, KLHL13, ZWINT, GOPC, REPS1, HAUS3, PABPC1, LYPLA2, PDLIM5, TASOR2, CTNND1, STUB1, CRCP, POM121C, PPIL1, DDX3X, PFDN2, PLEKHG3, MYO6, GARRE1, HAUS4, ZMAT2, CEP95, TMEM186, GSE1, SEC24B, ZNF503, RANGAP1, PEX14, ZCCHC2, IGBP1, KPNA3, NCK2, HAUS5, HJURP, SHTN1, SYAP1, BLOC1S2, DVL2, RPRD2, RBM14, POLR3F, ERBIN, GTF2E1, SCYL1, NUMBL, PSMC1, EIF4ENIF1, RNF113A, NASP, ITSN1, GAPVD1, USP54, TBK1, SEPTIN9, SNRPD2, NFIX, WIPI1, ATRX, TAGLN2, CLCN7, MTFR2, CCNT1, CAMK4, CEP55, SNAP47, CHERP, ATG4C, POMT1, PDAP1, FUBP3, CIB1, EXOSC8, BCOR, EIF3G, NUP43, RBM10, STAU1, SRP54, ZNF318, PAK2, ABCD4, ATE1, DDX46, MED17, HEATR5A, PAN2, YTHDC2, RBBP8, PTBP1, FAM8A1, L3MBTL2, AXIN1, SLC39A7, MED6, TTLL5, MID2, MED27, GATAD2B, GGA3, ZFYVE16, KDM4A, TP53BP2, ARHGAP35, KNL1, CPSF6, KIAA0232, MICU1, PIAS1, CCHCR1, BCAS3, HEATR6, ZNF630, STRIP1, PTTG1IP, PDCD4, PFN1, EDC3, MTA2, NEK9, PUF60, ZNF33A, CMTR1, IPO8, ZRANB2, ATXN2L, PALLD, HAUS2, CPSF7, WDR70, PTPN12, PPP6R1, ARFGAP3, MAP1B, CIP2A, ARFGAP1, CSTF2, APBB1, DDT, GSPT2, WAPL, MAP4, DLG1, IPO7, ZNF267, CNKSR3, LATS1, FAM168A, ZNF106, SNRNP200, RPAP3, TUT7, YOD1, SH3GL1, PSMB1, CBL, EIF1B, RAD9A, PLCB3, FBRS, TNRC6C, GTSE1, AKAP8, KDELR2, RBM6, PRR12, STAM, KCTD7, TRIP6, TGFB1I1, SPAG7, MECOM, PRRC2B, NAP1L1, PEX5, TCF12, MKRN1, SRRD, FNBP4, ZNF609, TRIM65, DENND5B, PPHLN1, CCAR2, BRCA1, ZCCHC24, HNRNPUL1, RCN2, FKBP15, DNAJC13, ZC3H14, AP4E1, SNAP29, ASCC1, CCDC8, SSX2IP, TAF7, HDLBP, GLE1, TBC1D23, HELZ, SMARCD3, SART3, SFMBT2, GPAT4, CD163, VEZF1, ZNF3, ZNF623, DDHD1, SMG7, NUDCD2, ASPSCR1, TRIP4, WDR18, G6PC3, CSDE1, TRIM28, CNOT11, JMJD1C, LSM14A, TJP1, TES, PDCD5, RFX5, DEPDC7, WDCP, XAB2, CDKN2AIP, REV3L, CEP152, BSDC1, ZNF746, MAGED1, GTF2I, UPF1, CENPB, KHDC4, NAP1L4, SAFB2, EXOC4, RPA1, ZFP91, BORA, TACC1, BRCC3, PRRC2C, NUP153, RBM27, ZNF281, IP6K1, HAUS1, TAF15, CACYBP, GIGYF2, PSMA4, ANKRD17, BUB1B, CEP170, HAUS7, NUP160, PSME3IP1, GOLPH3, KIZ, RGPD8, YTHDF2, GTF3C5, ECT2, NUP133, PSMB4, CABIN1, SIPA1, CDK2AP1, NUP214, CUEDC2, GGA1, SNX5, ZFYVE1, TCF20, CLCN3, TRAK2, PRCC, CNOT9, PPP1R2, DEF6, PNPLA8, SF3B3, HEMK2, KIAA0586, SH3RF3, EIF4E2, COQ6, MIPOL1, NUP62, UBAP2, PUM1, RABGEF1, FRA10AC1, CEP85, MED4, INTS10, CRADD, GGA2, DYNLL2, EPS15L1, PRMT2IP, DCLRE1A, PICK1, EIF3H, POLR2J, CD99, GPRASP2, EIF4G2, NUP88, N4BP2, PKN3, PACSIN3, BICRA, ANKRD28, GSPT1, SF1, PSMD1, C9orf85, PCGF1, DDX42, LZTS2, FHL1, PIK3C2A, FERMT1, GEN1, MAPKAP1, MATR3, SPTBN1, OARD1, ZFP30, TRIR, CFAP36, PSMC3, PTCD3, PDLIM1, RPUSD2, TTC4, ARID3B, NUP98, PRPF3, TSTD2, WASHC2A, RBM12, TBC1D8B, KDM2B, ZNF148, SMAP2, ZC3H12A, PATL1, RBM20, SIK2, RABGAP1L, PDLIM3, DSN1, PSMC6, TRIM25, DNMBP, APC, TBC1D10B, PHF8, ZNF629, EPS15, FCHSD2, PICALM, ORC3, HSPH1, RPRD1B, LIN9, AAGAB, SPCS1, AP2B1, ZC2HC1A, NUDC, CCNA2, CNOT8, PRRC2A, TARDBP, CPNE1, HAUS8, CNOT12, GPATCH4, DZIP3, ATP2B4, SYNRG, AUNIP, ZC3H4, ZNF354A, AGFG2, RDX, ATG2B, WTAP, TAF4B, FLNA, DOK1, CORO7, SF3B5, VCPIP1, GNB1, KIAA1191, ADNP, MAML1, ENAH, CNOT1, ENTR1, IMP3, SCRIB, CHRAC1, YEATS4, SALL2, GPRIN1, VBP1, SCFD2, CDC123, SQSTM1, YLPM1, KHSRP, USP5, ASCC3, ENSA, SCNM1, UTP14C, SPAG5, GPS1, DCTN2, PSMD2, GTF2F1, ATXN10, PLRG1, SNX3, SMARCB1, SPART, CLINT1, RAVER1, BCR, RCE1, CTSA, PCNP, SEC16A, CHMP5, ALKBH3, GOLGA7, MGA, FOXJ2, MASTL, COPZ1, STEEP1, LIMD1, NDUFB5, ANAPC1, SF3B1, RANBP2, PDXP, FASN, SPAG9, BCAR1, OIP5, DLG3, DIAPH3, AGFG1, ARHGAP22, SAFB, ALX1, COX7A2, SCAMP1, WRNIP1, TLK2, RIDA, KIF13B, FAM193A, UNC45A, YTHDF1, CCDC102A, SMAP1, CPLX1, IRS4, PPP1R13L, AKAP12, SNX6, NCK1, RAB11FIP2, CCDC138, KLHL18, SCAF11, ARFGAP2, ARFIP2, PPP6R3, RBM23, KPNB1, PPP1R35, SPICE1, EIF3C, DHX38, SPDL1, CHMP2B, NEDD4, BAG3, EIF4B, ITSN2, STK3, SEC23B, CTTN, TCHP, EIF3E, TDP2, SNCA, FAM50A, AMOTL1, NUP54, UBAP2L, JPT2, PPID, SRP19, WWP1, STIM1, TTF2
